Gene lists read by software from the paper's tables and supplementary files (Rummagene). Names were converted to human gene symbols, whatever the organism studied; row order is not kept.

Genes (6): TKT, GYPB, COMT, GART, NR3C2, AR
Column: v1.xml-Table_3-Protein_target

Paper: PMC2790034
